Gene lists read by software from the paper's tables and supplementary files (Rummagene). Names were converted to human gene symbols, whatever the organism studied; row order is not kept.

Genes (7): PTGS2, DUSP1, BLOC1S3, TFRC, POMT1, GPX4, GAPDH
Column: fneur-16-1633393.nxml-Table_2-Gene

Paper: PMC12354519
